Paper: PMC7581573
Gene lists read by software from the paper's tables and supplementary files (Rummagene). Names were converted to human gene symbols, whatever the organism studied; row order is not kept.

Column: 66_2020_Article_1637.nxml--Oligonucleotide_primers_used_in_multiplex_TaqMan_assay
Caption: In a second set of experiments, the expression of DDB**2**  Oligonucleotide primers used in this studyHPRT1DDB2GADD45SESN1FDXRMDM2Oligonucleotide primers used in SYBR Green assayHRPT136B4CCNG1IL1BIL6IL8CCL3TGFB1
Genes (13): CCNG1 CDC73 CRYGC CXCL8 DDB2 FDXR GADD45A HPRT1 IL1B IL6 MDM2 SESN1 TGFB1
